Paper: PMC12815190
Gene lists read by software from the paper's tables and supplementary files (Rummagene). Names were converted to human gene symbols, whatever the organism studied; row order is not kept.

Column: bmjdrc-14-1-s001.pdf-2-Unnamed_0
Genes (14): CAMSAP2, CTLA4, FASLG, ICOSLG, IFIH1, IL10, IL6R, LPIN3, PGM1, PTPN22, SIRPG, STAT4, TATDN3, UBASH3A

Column: bmjdrc-14-1-s001.pdf-3-C1QTNF6
Genes (20): ANKRD55, BACH2, CCR5, CENPW, COBL, CPE, CTSB, GLIS3, IKZF1, IL2RA, IL7R, KLF3, NRP1, PLGRKT, PTGER4, RBPJ, SKAP2, TAGAP, TMEM175, TNFAIP3

Column: bmjdrc-14-1-s001.pdf-4-IL2RA
Genes (17): BCAR1, CD69, CTSH, DEXI, FLI1, GPR183, IKZF4, IL27, IL2RA, INS, ITGB7, RAD51B, RNLS, SH2B3, SLC1A2, UMOD, ZFP36L1

Column: bmjdrc-14-1-s001.pdf-5-GSDMB
Genes (5): CD226, FUT2, PRKD2, PTPN2, TYK2

Column: bmjdrc-14-1-s001.pdf-6-Nearest_gene
Genes (10): ABHD10, EYS, FCGR3A, GRB7, KIF17, PHF20L1, PLGRKT, PTGES, SLC4A10, TLL1

Column: bmjdrc-14-1-s001.pdf-7-Unnamed_1
Genes (9): CTSH, GLIS3, GRB7, IL10, IL2, IL2RA, INS, RNLS, THEMIS
